Paper: PMC12263829 (part 4 of 6)
Gene lists read by software from the paper's tables and supplementary files (Rummagene). Names were converted to human gene symbols, whatever the organism studied; row order is not kept.

Column: 41467_2025_61725_MOESM12_ESM.xlsx-FigS1g-FigS1g_overlap
Genes (892): ABCA3, ABCC10, ABCD1, ABCF2-H2BK1, ABHD14B, ABHD16A, ABHD4, ABR, ACP2, ACTG1, ACTN4, ADAM15, ADAM9, ADAMTS1, ADAMTS16, ADAMTS4, ADAMTS7, ADARB1, ADCY9, ADGRA2, ADGRE5, ADGRG2, ADM, ADORA2B, ADRA1D, AEBP1, AGO3, AGRN, AIRIM, AKAP12, AKR7A2, ALAD, ALCAM, ALG2, ALS2, ANAPC13, ANKFY1, ANKRD13B, ANKRD29, ANO6, ANPEP, AP1S2, AP2A1, APBB3, APLP2, APMAP, APOE, APP, AQP1, ARHGAP23, ARHGAP31, ARHGEF17, ARIH1, ARMH4, ARRDC3, ASAH1, ASF1B, ASH1L, ASIC1, ATF4, ATF6B, ATP13A1, ATPAF2, ATRX, B4GALNT3, BABAM1, BACE1, BAG3, BAMBI, BASP1, BCL11B, BCL9L, BICD1, BIVM, BLOC1S1, BMP1, BMPR2, BRD2, BRI3BP, BSG, BTBD2, BTN2A1, C11orf24, C1S, C1orf216, C2CD3, C2orf69, C5orf15, C6orf89, C7orf25, C9orf78, CADM4, CAMLG, CANX, CAPN15, CAVIN1, CBX6, CC2D1B, CCDC127, CCDC137, CCHCR1, CCN1, CCND1, CD151, CD276, CD320, CD46, CDC42EP3, CDC42EP4, CDCA5, CDCA8, CDH11, CDHR2, CDK14, CDK16, CDK19, CDS2, CEMIP, CEP170B, CERCAM, CES1, CHERP, CHPF, CHPF2, CHSY1, CHTF8, CIC, CILP, CKAP4, CLCN7, CLDN15, CLGN, CLIP1, CLIP2, CLIP3, CLN6, CLN8, CLSTN1, CNPY4, CNRIP1, CNTNAP1, CNTROB, COCH, COL18A1, COL5A1, COL6A1, COL7A1, COL9A3, COMMD6, COMT, CPNE1, CPSF1, CREBRF, CRIM1, CRISPLD1, CROCC, CROT, CSNK1G2, CSTF1, CTDNEP1, CTSD, CTSF, CUEDC1, CUX1, CXCR4, CYB561A3, CYBRD1, DCAF8, DCHS1, DDIT4, DDR2, DDX51, DECR2, DEGS1, DENND2A, DENND4B, DEPDC1, DGCR6L, DGKZ, DHCR7, DKK1, DKK3, DLG4, DLG5, DMWD, DNAI4, DNAJB9, DNASE2, DNM1, DRAM1, DTL, DTYMK, DUSP22, DUSP7, DVL3, E2F2, E2F4, ECE1, ECI1, EDC4, EDEM1, EDEM2, EEF1A1, EEF1AKMT1, EEF1B2, EEF1D, EEF1G, EEF2, EEIG1, EFEMP2, EFNB1, EFS, EGFL7, EGR1, EHD2, EIF2S3, EIF3L, ELF3, ELK4, EMC1, EMC10, EME2, EMILIN1, EMILIN2, ENTR1, EPC1, EPHA4, EPHB4, ERF, ERFE, ERLIN1, ERRFI1, ESPL1, ESYT1, ETHE1, EXT1, F2R, FADD, FAF2, FAM120A, FAM234A, FAM53C, FAM89B, FASTK, FBN1, FBXL12, FBXL18, FBXL6, FBXL8, FBXO10, FBXO5, FBXW5, FCGRT, FGFR1, FHIP2B, FHL3, FKBP10, FKBP14, FKBP9, FLOT2, FLRT2, FLT4, FOXK2, FOXM1, FREM1, FSTL1, FSTL3, FTH1, FTL, FUCA1, GAA, GALNS, GANAB, GAPDH, GARNL3, GAS6, GBA1, GDE1, GDF11, GDF6, GGCX, GGPS1, GGT7, GIGYF1, GIMAP2, GLB1, GLCE, GLIS2, GLT8D1, GLUL, GNAS, GNPTG, GNS, GOLIM4, GOLM1, GON7, GPAA1, GPATCH2L, GPR107, GRN, GSS, GTF2F1, GTF2IRD2, GTF2IRD2B, GTPBP2, GUSB, HCN2, HELZ2, HERPUD1, HEXA, HGSNAT, HIVEP2, HLA-A, HLA-B, HLA-C, HLA-E, HM13, HMGA1, HMGXB4, HNRNPF, HOXB7, HP1BP3, HSP90AB1, HSPA5, HSPE1-MOB4, HTRA1, HYAL3, ICMT, IFFO2, IFNAR1, IFNGR2, IGDCC4, IGF1R, IGF2R, IGFBP2, IGFBP5, IGFBP6, IGSF3, IL17RA, IL33, IL4I1, IMPDH1, INA, INF2, IP6K1, IQGAP3, IRAK1, IRF9, ISY1-RAB43, ITGA1, ITGA11, ITGA5, ITGA7, ITGAV, ITGB1, ITGB5, ITM2C, JCAD, JDP2, JMJD4, JMJD8, JOSD1, KANK2, KCNE4, KCNG1, KCNH1, KCNMB4, KCTD1, KCTD2, KIAA1143, KIAA1958, KIF18B, KIF20A, KIF7, KIRREL1, KLHL42, KMT2D, KMT2E, KPNA2, KRCC1, KRT17, LAMA5, LAMB1, LAMB2, LAMC1, LAMP1, LAMP2, LATS2, LDLR, LDLRAP1, LETMD1, LGALS1, LGALS3BP, LGMN, LINGO1, LIPG, LIX1L, LMAN2, LMF2, LONRF1, LOXL1, LOXL2, LPXN, LRCH3, LRFN3, LRP1, LRP12, LRPAP1, LRRC41, LSM10, LSM8, LTBP2, LTBP3, LTBP4, LZTR1, LZTS2, M6PR, MAML1, MAN1B1, MAN2A1, MAN2B2, MANBA, MAVS, MBD5, MBNL2, MBTPS1, MCAM, MECP2, MEGF6, MEGF8, MEIS3, MELTF, MEX3C, MFGE8, MGAT3, MINK1, MLEC, MLLT6, MLXIP, MMP11, MMP14, MOV10, MPZL1, MRC2, MRPL44, MRPS25, MSC, MUL1, MYLIP, MYO1E, NACC2, NAGA, NAGLU, NAGPA, NAIF1, NAT9, NCDN, NCSTN, NDC80, NDNF, NDST1, NDUFB2, NEK8, NELL2, NETO2, NFIX, NFKBIZ, NIBAN1, NID1, NMNAT1, NOMO1, NONO, NOP56, NOTCH1, NOTCH3, NPC1, NPDC1, NPTXR, NRBP2, NSL1, NSUN6, NT5E, NTN4, NTNG1, NUB1, NUCB1, NUDCD2, OAF, OCIAD1, OCRL, OLFM2, OLFML3, ORAI3, OSBPL1A, OSBPL5, P2RX4, P3H1, P3H3, P3H4, P4HA3, P4HB, PABPC1, PARD6B, PBLD, PBXIP1, PCBP3, PCDH10, PCDH17, PCDH18, PCDH7, PCED1A, PCOLCE, PCSK7, PCSK9, PCYT2, PDE3A, PDGFRB, PDGFRL, PDIA5, PDIA6, PDK2, PDSS1, PDZD2, PEDS1, PELI3, PEX13, PGLYRP2, PIEZO1, PIGQ, PIGS, PIGT, PIGV, PIGZ, PILRB, PIMREG, PIP5K1C, PITPNA, PITPNM1, PKD1, PKD2, PKMYT1, PKN3, PLAGL2, PLAT, PLAUR, PLBD2, PLCB3, PLD2, PLD5, PLEKHJ1, PLOD1, PLOD3, PLPBP, PLXDC1, PLXDC2, PLXNA1, PLXNA3, PLXNB1, PLXNB2, PLXNC1, PNRC2, PODXL2, POLD1, POLE, POMT1, PPARD, PPP1R10, PPP1R13L, PPP1R37, PPP1R3F, PPRC1, PRC1, PRCP, PRDM4, PRDX2, PRELID3A, PRNP, PRR11, PRR14, PRRC2A, PRRT4, PRSS23, PSMB10, PTK7, PTMA, PTPN1, PTPN14, PUS3, PWWP2B, PWWP3A, PXDN, PYCR2, QPRT, QSOX1, R3HDM4, RAB11FIP3, RABGGTB, RACGAP1, RACK1, RAMP1, RBCK1, RBM14-RBM4, RBMS2, REEP2, RELT, RER1, RFTN1, RHBDD3, RHOA, RNASET2, RNF149, RNF34, RNPEPL1, RPAP2, RPL10A, RPL11, RPL12, RPL13A, RPL18, RPL18A, RPL21, RPL23A, RPL24, RPL26, RPL27A, RPL29, RPL3, RPL30, RPL31, RPL32, RPL34, RPL35, RPL35A, RPL36, RPL39, RPL4, RPL5, RPL6, RPL7, RPL7A, RPL8, RPLP1, RPLP2, RPN2, RPS13, RPS14, RPS15A, RPS18, RPS19, RPS2, RPS20, RPS26, RPS28, RPS29, RPS3, RPS3A, RPS5, RPS6, RPS7, RPS8, RPS9, RPSA, RSL1D1, RTN4R, RUFY1, S100A2, S100A4, SACK1D, SAMD11, SAP18, SAT1, SAXO2, SCAMP4, SCARA3, SCARB1, SCARB2, SCARF2, SCN1B, SCN5A, SCPEP1, SDC3, SDC4, SDF2, SEC14L1, SEC16B, SEC61A1, SEMA3A, SEMA4C, SEPTIN6, SERPINE1, SERPINE2, SETD7, SEZ6L2, SFRP1, SGCB, SGSH, SH2B1, SH3BGRL3, SHC3, SHF, SIAE, SIM2, SIRPA, SLAIN1, SLC12A8, SLC12A9, SLC17A5, SLC19A1, SLC1A5, SLC20A2, SLC25A23, SLC26A11, SLC29A2, SLC2A11, SLC35A4, SLC35F2, SLC35H1, SLC38A10, SLC38A12, SLC39A13, SLC39A7, SLC41A3, SLC48A1, SLC68A1, SLC6A15, SLC6A8, SLC9A1, SLCO4A1, SLFN5, SMAD5, SMARCA2, SMC3, SMG5, SNAI1, SNAPC4, SNED1, SNX18, SNX32, SNX5, SOBP, SOCS3, SPATA2, SPATA20, SPEN, SPINDOC, SPPL2B, SPRY2, SREBF2, SRF, SRPX2, SSC5D, ST3GAL3, ST6GALNAC4, ST6GALNAC6, STC2, STX16, SULF1, SULF2, SUN1, SUN2, SUSD1, SYNC, SYNGR2, SYTL1, SYVN1, TADA2B, TAGLN, TAPBPL, TBC1D25, TBXAS1, TCF25, TCIRG1, TCTN1, TECPR2, TELO2, TES, TEX14, TEX22, TFAP2A, TGFB1, TGFBR2, TGOLN2, THY1, TICAM1, TIMP1, TJAP1, TM9SF1, TM9SF4, TMCO6, TMED2, TMED4, TMEM101, TMEM119, TMEM129, TMEM132A, TMEM140, TMEM161A, TMEM181, TMEM222, TMEM230, TMEM243, TMEM25, TMEM250, TMEM259, TMEM44, TMEM59, TMEM63A, TMEM69, TMEM94, TNF, TNK2, TOB2, TOR1A, TOR3A, TPCN1, TPP1, TPRA1, TRAF7, TRAPPC2, TRIM11, TRIM65, TRIOBP, TRMT5, TRMT9B, TSC2, TSC22D1, TSPAN6, TSPAN9, TSPO, TST, TTC17, TTYH3, TWNK, TXNIP, UBB, UBD, UBFD1, UBTF, UCHL1, UGGT1, UGT3A2, ULK1, UNK, UNKL, UQCRFS1, UTP14A, UTP23, UXS1, VAMP2, VPS51, VSTM2L, WDR37, WDR86, WTIP, XRCC2, XYLT2, YIPF1, YWHAG, YWHAH, ZBTB47, ZBTB7A, ZBTB8A, ZC3H12A, ZDHHC1, ZDHHC8, ZEB2, ZFP2, ZFP36L2, ZFP41, ZKSCAN4, ZMIZ2, ZNF213, ZNF250, ZNF251, ZNF253, ZNF367, ZNF383, ZNF408, ZNF425, ZNF48, ZNF550, ZNF551, ZNF555, ZNF578, ZNF627, ZNF691, ZNF708, ZNF71, ZNF764, ZNF791, ZNFX1, ZRANB3

Column: 41467_2025_61725_MOESM12_ESM.xlsx-FigS1g-FigS1g_right
Genes (1094): A4GALT, AADACL4, ABCA1, ABCF2, ABHD17A, ACAP3, ACCS, ACKR3, ACSF2, ACTR1B, ADAM19, ADAMTS12, ADAMTS9, ADD1, ADGRB2, ADGRL1, ADPRM, AGAP9, AGO4, AGPAT1, AGT, AHCY, AHNAK, AHNAK2, AK8, AKR1A1, AKR1B1, AKT1, ALDH1B1, ALDH4A1, ALDOC, ALG12, ALKAL2, AMBRA1, AMH, AMIGO1, AMOT, AMY2B, ANGPTL2, ANGPTL7, ANKRD11, ANKRD33B, ANKRD50, ANKS6, ANO8, ANTKMT, AP4M1, APBA3, APCDD1, APOC1, AQP3, ARFIP2, ARGLU1, ARHGEF18, ARHGEF40, ARHGEF9, ARL6IP1, ARMC2, ARPC4-TTLL3, ARPIN-AP3S2, ARRDC2, ARSA, ASAP1, ASPHD2, ASXL1, ATAD3C, ATG16L1, ATN1, ATP2B4, ATP6AP2, ATRN, ATXN1, ATXN2L, AUNIP, AURKAIP1, AZU1, B2M, B4GALNT1, B4GALNT4, B4GALT2, B4GALT7, BACE2, BAIAP2, BAZ1B, BBLN, BCAM, BCKDK, BCL9, BGN, BMF, BMI1, BMP8A, BRAT1, BRD8, BRPF1, BRWD1, BTF3, BUB1B, C16orf89, C16orf96, C18orf32, C19orf38, C1QTNF3, C1orf159, C2, C2CD2, C5AR1, CA5B, CACNA1I, CACNB2, CACNG8, CALD1, CALHM2, CAMK2G, CAMK2N1, CAPRIN2, CAPS, CAPS2, CARF, CASK, CAST, CAVIN2, CAVIN4, CBX2, CBX5, CCDC142, CCDC183, CCDC71, CCDC81, CCDC97, CCL11, CCNB1, CCNG2, CCNL1, CCNL2, CD24, CD52, CD68, CD7, CD83, CD99, CDC20, CDC23, CDC42EP2, CDC45, CDH23, CDH3, CDK11A, CDK18, CDK20, CDK5RAP3, CDKN1C, CDR2L, CDV3, CEACAM6, CELSR1, CELSR2, CEMIP2, CENATAC, CENPU, CEP131, CEP72, CEP89, CFAP68, CFD, CHD1L, CHKB, CHRNA9, CHST10, CHST12, CHST2, CIAO1, CITED2, CLEC3B, CLHC1, CLIC1, CLIP4, CLN5, CLU, CMBL, CNN2, CNPY3, COA5, COL11A1, COL1A1, COL21A1, COL3A1, COL4A1, COL4A2, COL4A5, COL5A2, COL5A3, COL6A2, COLGALT1, COMMD5, COMP, COPS9, COX11, COX7C, CPED1, CPNE7, CPSF7, CPXM1, CRABP2, CRB2, CRBN, CREB3L1, CRELD1, CRTAP, CRTC1, CSAD, CSF1, CSGALNACT2, CSNK1D, CSNK1E, CSNK1G1, CSNK2A2, CSNK2B, CST3, CTDSPL, CYP27A1, DAGLA, DAP3, DAXX, DCUN1D3, DDX17, DELE1, DENND5B, DENND6B, DEPDC1B, DERL2, DGCR2, DGKQ, DHRS3, DHX58, DIDO1, DIPK1B, DLK1, DLX5, DMPK, DNAAF5, DNAAF9, DNAH14, DNAJC21, DNAJC4, DNAL4, DNHD1, DNMT3B, DOK4, DOT1L, DPH1, DPM2, DPP6, DPP7, DPY19L2, DRC11, DRC5, DSN1, DTX2, DUSP10, DUSP3, DVL1, DYNC1H1, E2F5, ECM1, EDEM3, EDF1, EFCAB14, EFHC1, EGFL8, EHD1, EHMT2, EIF3D, EIF3E, EIF3F, EIF3G, EIF3H, EIF4A2, EIF4B, EIF5, ELN, ELOB, ENTPD3, ENTPD6, ENTPD8, EPHB2, ERAP1, ERC2, ERP27, ESD, ESPNL, ETV3, EVC, EXO1, EXTL2, EZH1, FAHD1, FAM120C, FAM131C, FAM193B, FAM219B, FAM227A, FAM229A, FAM50A, FAN1, FANCA, FANCG, FANCI, FARP2, FBL, FBLN5, FBRSL1, FBXL2, FBXO17, FBXO46, FBXW2, FBXW8, FCER1G, FCSK, FERMT3, FGFBP2, FLAD1, FLYWCH1, FMO5, FMOD, FMR1, FN1, FNBP1, FNDC3B, FOXA1, FOXF1, FOXRED2, FRAS1, FSCN2, FUBP3, GABARAP, GABBR1, GADD45G, GALNT18, GALNT7, GAMT, GAREM1, GAS2L1, GDF1, GDF15, GID4, GIGYF2, GIT1, GLG1, GLI4, GLIPR2, GNAI2, GNG7, GOLGA3, GOLGA8A, GPN2, GPR108, GPR153, GPRC5A, GPSM1, GPX7, GRHPR, GRIN2B, GRP, GXYLT2, H3-3A, H6PD, HAPSTR1, HCFC1, HDAC10, HDAC4, HDHD2, HEATR1, HEMK1, HERC2, HEXB, HGFAC, HGS, HHIPL2, HMCN1, HMG20B, HMGA2, HMGB3, HMGN1, HMOX1, HMOX2, HMSD, HNRNPA1, HNRNPC, HNRNPR, HOXB13, HOXB6, HOXC4, HOXC9, HOXD9, HS2ST1, HS3ST3B1, HSD3B7, HSF1, HSP90B1, HSPA8, HSPG2, HYAL2, HYOU1, HYPK, ICAM5, IDH3G, IDUA, IFT140, IGBP1, IGF2BP3, IGFBP7, IGSF9, IHH, IKZF4, IL11RA, IL17RD, IL1RAP, IL31RA, IMPDH2, ING4, ING5, INHBB, INMT, INO80B, INPP5E, INTS5, INTS6L, IPO13, IRX5, ISY1, ISYNA1, ITFG1, ITGA3, ITGB2, ITPK1, JAG2, KAT14, KAT2A, KCNAB2, KCNB1, KCNJ14, KCNJ4, KDM5B, KDM6B, KDR, KHDC4, KHSRP, KIAA0319, KIAA0319L, KIAA0513, KIAA2013, KIF26B, KIF27, KIFC1, KLF4, KLF6, KLHL17, KLHL5, KMT2B, KMT2C, KRABD3, KREMEN1, KREMEN2, KRT8, KYAT3, L3MBTL1, L3MBTL2, LAG3, LAMC3, LCNL1, LDHA, LENG8, LGALS9, LIMK2, LINS1, LIPA, LLGL2, LMOD1, LOX, LRFN1, LRFN2, LRIG2, LRP10, LRP3, LRP5, LRRC24, LRRC45, LRRC4C, LRRC57, LRRK1, LRRN4CL, LSM4, LTB4R, LUM, LURAP1L, LY6E, LY6G6C, MACF1, MACIR, MAD2L2, MAMDC4, MAMLD1, MANSC4, MAP1S, MAP2K6, MAP2K7, MAP3K13, MAP3K14, MAP3K3, MAP3K8, MAPK12, MAPK7, MAPK8IP3, MARCHF2, MARCHF9, MARVELD1, MATN2, MATR3, MAZ, MBD3, MCM2, MCM4, MCM5, MDH2, MDK, MED22, MEF2B, MEPCE, METRN, METTL23, METTL24, MEX3B, MFAP2, MGAT4B, MIB2, MICAL1, MICALL2, MICB, MICOS10-NBL1, MIER2, MIMS2, MKI67, MLC1, MMP15, MMP2, MNT, MOSMO, MPST, MROH6, MRPL36, MRPL50, MRPS7, MSANTD2, MSL1, MSN, MST1, MTA1, MTCL2, MTF1, MTF2, MTG1, MUC20, MUS81, MXD4, MXRA8, MYBL2, MYH11, MYL12B, MYL6B, MYRF, MZF1, MZT2A, MZT2B, N4BP1, N4BP2L2, NABP2, NADK, NADSYN1, NAP1L1, NAPEPLD, NAT14, NAV1, NAXE, NBEAL2, NBPF11, NBPF9, NBR1, NCALD, NCAPG, NCAPH, NCKAP5L, NCKIPSD, NCOA4, NDOR1, NDRG4, NDUFC2, NEDD4, NEDD8, NEK2, NEURL1B, NFATC2IP, NFATC4, NFKBIA, NGFR, NGRN, NID2, NINL, NIPSNAP1, NISCH, NKTR, NKX2-2, NLGN4X, NLRX1, NMRAL1, NMT1, NOL4L, NOLC1, NOP53, NOTCH2, NOXA1, NPC2, NPHP1, NPIPB6, NPM1, NR2F2, NREP, NRM, NRN1, NRP1, NRP2, NUCLEOLIN, NUF2, NUP210, NUP98, NXPH4, NXT2, OAS3, OBSCN, ODAD3, OGDHL, OGFOD2, OGFR, OGT, OLFML2B, OPLAH, ORC1, OS9, OSBPL7, OSR2, PABPC1L, PABPC4, PABPN1, PACS1, PAN2, PANK2, PAPLN, PAQR6, PAQR8, PARM1, PARP16, PAXX, PCDHA12, PCDHGA4, PCDHGC4, PCMTD2, PCNT, PDCD1LG2, PDE4B, PDE7B, PDGFRA, PDIA3, PDIA4, PDK3, PEG10, PER2, PEX10, PEX26, PEX5, PFDN5, PFKP, PFN2, PGAP1, PGLS, PGRMC1, PHB2, PHF1, PHF12, PHF2, PHLDA1, PHYKPL, PI15, PIANP, PIF1, PIP5K1B, PKD1L2, PKM, PLA2G6, PLA2R1, PLCB2, PLCXD1, PLD3, PLEC, PLEKHA6, PLEKHF2, PLEKHG5, PLEKHM2, PLP2, PLPP1, PLSCR3, PLXND1, PNPLA3, PNPLA7, PODXL, POFUT2, POGK, POLL, POLM, POLR1C, POLR1G, POLR2A, POLR2L, POMT2, PPFIA3, PPP1CC, PPP1R18, PRAC1, PRDM1, PRDM11, PRKAB2, PRKCSH, PROCA1, PRPH, PRR12, PRR14L, PRXL2A, PSMD7, PSPH, PTGDS, PTGFRN, PTGIS, PTMS, PTPN18, PTTG1, PYCR1, PYGB, PYGO2, PYROXD2, QARS1, RAB11FIP4, RAB11FIP5, RAB13, RAB17, RAB26, RAC3, RAD51AP1, RALBP1, RASL11A, RBM12B, RBM33, RBM4, RBM5, RCN1, RECK, REX1BD, REXO4, RGMB, RGS14, RHBDF1, RHOT2, RHPN1, RNASEH1, RND3, RNF20, RNF207, RNF216, RNF38, RO60, RPA2, RPL10, RPL13, RPL14, RPL15, RPL17-C18orf32, RPL19, RPL22, RPL23, RPL27, RPL28, RPL37, RPL37A, RPL38, RPL9, RPLP0, RPS11, RPS12, RPS15, RPS16, RPS17, RPS21, RPS23, RPS25, RPS27, RPS27A, RPS4X, RRAGB, RRBP1, RREB1, RSRP1, RTL8C, RTTN, S100A6, SAMD4B, SAMD5, SARAF, SARS1, SATB2, SAV1, SBK1, SCAI, SCAMP2, SCAMP3, SCUBE3, SCX, SDK1, SEC22C, SEC31B, SECTM1, SELENOS, SEMA3G, SEMA5B, SEPTIN8, SERINC2, SERPINH1, SETD1A, SETD5, SETD9, SEZ6L, SF3A2, SFRP4, SGIP1, SGK1, SGSM2, SGSM3, SH2D5, SH3BP4, SH3GL2, SH3YL1, SHANK1, SHARPIN, SHC1, SHC2, SHISA9, SHROOM4, SIN3B, SIX4, SIX5, SKI, SKIDA1, SKP1, SLC22A5, SLC25A22, SLC25A37, SLC25A6, SLC26A6, SLC27A1, SLC29A1, SLC29A3, SLC29A4, SLC2A3, SLC2A4RG, SLC2A6, SLC30A4, SLC35E3, SLC36A1, SLC39A11, SLC39A2, SLC39A3, SLC3A2, SLC43A1, SLC4A2, SLC4A5, SLC52A2, SLC66A1, SLC67A1, SLC75A1, SLC7A11, SLIT1, SLITRK3, SMARCC2, SMC4, SMCR8, SMIM15, SMOC1, SMOC2, SNN, SNRPA, SNRPD2, SNRPN, SOS2, SPARC, SPDL1, SPEF2, SPHK2, SPOCK2, SPOUT1, SPTBN1, SRCAP, SRR, SRRM2, SRRM4, SRSF1, SSH3, SSR2, SSR4, SSU72, ST13, STAT5B, STEAP2, STIMATE, STK11, STK38, STK40, STMN1, STOX2, STRA6, STRIP2, SUGP2, SYBU, SYCE1L, SYDE2, SYNGAP1, SYNJ2BP, SYS1, TACC3, TAF1D, TAF5L, TAOK3, TBC1D17, TBC1D2B, TBC1D30, TBC1D9B, TBX3, TCEA2, TCFL5, TENT4A, TERF2, TGFBR1, TGFBR3, TGIF1, THRA, THSD4, TIAM1, TIFA, TIPARP, TM4SF1, TM7SF2, TMC4, TMCC1, TMED3, TMED7-TICAM2, TMEM127, TMEM167A, TMEM169, TMEM175, TMEM176A, TMEM18, TMEM185A, TMEM187, TMEM201, TMEM260, TMEM38A, TMEM39B, TMEM42, TMSB10, TMUB1, TNC, TNFAIP3, TNFRSF13C, TNFRSF21, TNKS2, TNNT1, TNRC6A, TNS3, TOMM5, TONSL, TOP2A, TPM2, TPT1, TRAF6, TREX2, TRIB1, TRIM28, TRIM47, TRIM56, TRPM8, TRPV1, TSGA10, TSPEAR, TSPYL2, TTL, TUB, TUBB, TUBB2B, TUG1, TULP3, TXNDC12, TXNDC5, TYSND1, TYW5, U2AF1L4, UBA52, UBAC2, UBE2G2, UBE2O, UBE2Q1, UBOX5, UBR4, UHRF1, UHRF2, UNC119, UNC13D, UQCR10, UQCRB, UROS, USP22, VAMP3, VAX2, VCP, VIM, VLDLR, VMAC, VPS13A, VPS18, VPS28, VPS4B, WASF1, WDR27, WDR47, WDR53, WDR81, WDR83OS, WHR1, WNK2, XAGE1A, XG, XKR8, XRCC3, XXYLT1, YBEY, YJEFN3, YKT6, ZBTB17, ZBTB44, ZDHHC11, ZDHHC18, ZFHX4, ZFP28, ZFP3, ZFYVE26, ZGPAT, ZMYND19, ZNF135, ZNF219, ZNF224, ZNF276, ZNF283, ZNF284, ZNF335, ZNF337, ZNF34, ZNF343, ZNF436, ZNF467, ZNF480, ZNF526, ZNF547, ZNF554, ZNF611, ZNF646, ZNF652, ZNF668, ZNF689, ZNF69, ZNF692, ZNF696, ZNF703, ZNF730, ZNF777, ZNF783, ZNF81, ZNF837, ZNF862, ZSWIM4

Column: 41467_2025_61725_MOESM12_ESM.xlsx-FigS1m-Labeled_genes
Genes (6): DCP2, EXOSC5, ZCCHC3, ZFP36, ZFP36L1, ZFP36L2

Column: 41467_2025_61725_MOESM12_ESM.xlsx-FigS1n-Repressed_genes
Genes (16): ANG, BICC1, CPEB4, FNDC3B, HABP4, IFIH1, MBNL1, MBNL2, PARP12, PARP14, PKP3, RNASET2, TDRD7, TRAF3IP2, ZFP36, ZFP36L1

Column: 41467_2025_61725_MOESM12_ESM.xlsx-FigS4b-FigS4b_top_left
Genes (718): AAGAB, AATF, ABCB7, ABCF3, ABRAXAS2, ABT1, ACACA, ACBD3, ACIN1, ACTL6A, ACTR10, ACTR3, ADCK2, ADO, AFG3L2, AGFG2, AGGF1, AHDC1, AKAP1, ALAS1, ALG6, AMFR, ANAPC1, ANAPC13, ANKRD13D, ANP32A, ANP32B, AP1S2, APPL2, ARFGAP3, ARL13B, ARL8A, ARMC1, ARMCX5, ARPC1A, ARPC5, ARPC5L, ASF1A, ASF1B, ASH2L, ATF6, ATG12, ATG5, ATP6V0A2, ATP8B2, AUNIP, AZI2, B3GALT6, B3GNT9, B4GALT1, BAG1, BAG2, BCAS2, BCL10, BCL9, BCORL1, BFAR, BIRC2, BLCAP, BLTP3B, BLZF1, BNIP3, BOD1, BPNT1, BRCC3, BRIX1, BTBD10, BTF3L4, BTN2A1, BZW2, C11orf58, C1QBP, C5orf15, C6orf62, CACYBP, CALM1, CALM2, CAPZA2, CARD8, CASP8, CBX4, CCDC25, CCDC59, CCDC88C, CCDC90B, CCNC, CCNJL, CCNK, CD2BP2, CD58, CDC37L1, CDCA7, CDH11, CDK13, CDK7, CDR2, CDV3, CEP112, CEP20, CERK, CIRSR, CKAP4, CLDN12, CLDND1, CLMP, CLP1, CNOT7, COA4, COG5, COMMD7, COMMD8, COPB1, COPS3, CPAP, CPSF3, CREB3L2, CRTC2, CSRNP2, CTDSPL, CTNNAL1, CTPS1, CWF19L2, CYB5D1, CYBRD1, CYP4V2, DCAF10, DCTN5, DDX1, DEGS1, DERL2, DESI2, DGCR8, DGKG, DHX32, DIABLO, DIAPH1, DIPK2A, DIS3L, DNAJB1, DNAJB9, DNAJC18, DNAJC19, DNAJC2, DNAJC24, DNAJC8, DNM1L, DPH3, DPM1, DRAM2, DSE, DSEL, DUSP3, DYNC1I2, E2F6, EBPL, EDC3, EEIG1, EIF4E, ELF4, ELOA, EMC7, EMC8, ERGIC2, ERO1A, ETAA1, ETF1, ETV5, ETV6, EVI5, EXOC5, EXOSC3, EXOSC8, FADD, FAHD1, FAM114A1, FAM219A, FAM3C, FASTKD2, FBXL5, FBXO33, FBXW11, FEN1, FEZ2, FJX1, FKBP14, FLCN, FOXN3, FRMD6, FUT4, FYCO1, FZD1, FZD7, GADD45A, GALK2, GALNT1, GAR1, GBP3, GCC1, GINS3, GLOD4, GLRB, GLRX3, GLTP, GLUL, GMEB2, GMNN, GNAQ, GNL2, GNPAT, GNPDA2, GOLGA5, GOLPH3, GPBP1, GSE1, GSPT2, GTF2A2, GTF2E1, GTF2E2, GTF2IRD1, HACE1, HAUS8, HBP1, HDAC4, HERPUD1, HMGA2, HMGCS1, HMGXB3, HNRNPAB, HNRNPD, HNRNPDL, HNRNPH3, HNRNPR, HOXC6, HOXD8, HPCAL1, HSDL1, HSPA8, HSPA9, HYAL2, HYCC2, ICE2, ID3, IDH3A, IFIT5, IFNGR2, IFT38, IKBIP, ILRUN, INAFM2, INPP5B, INTS10, ISCA1, ISCU, ITGB1BP1, ITPRIPL2, JADE1, JADE2, JMJD6, JOSD1, JPT1, JUND, KBTBD11, KBTBD4, KCTD2, KCTD3, KCTD9, KIF13A, KLF11, KLHL12, KLHL18, KLHL29, KMT2E, KRCC1, L3HYPDH, LCMT1, LEO1, LFNG, LGALS8, LHFPL6, LIMCH1, LMBRD1, LONP2, LRCH1, LRPPRC, LRRC8B, LRRC8D, LTV1, LZTS1, MAD1L1, MAD2L1BP, MAGEF1, MAGOH, MAGOHB, MAN2A1, MANF, MAP3K3, MAP3K4, MAP3K7, MARCHF5, MBIP, MCAM, MCFD2, MCM6, MCTS1, MCUB, MED17, MED19, MEF2A, MESD, METAP2, METTL15, MFAP3, MGAT1, MGAT2, MICU1, MIER1, MIX23, MKKS, MKRN2, MLEC, MLH1, MLLT11, MOB1A, MPHOSPH10, MPHOSPH6, MPHOSPH9, MRFAP1L1, MRGBP, MRPL10, MRPL13, MRPL18, MRPL33, MRPL34, MRPL40, MRPL50, MRPL51, MRPS22, MRPS23, MRPS6, MSH2, MTAP, MTDH, MTERF3, MTFR1, MTREX, MTX2, MUL1, MUS81, MYEOV, MYL12A, MYO1E, NAA20, NAP1L4, NCOA7, NDUFAF2, NDUFC1, NDUFV2, NECTIN3, NEK7, NFS1, NFU1, NFYA, NKIRAS1, NOB1, NOP16, NOP58, NPM1, NR1D2, NRBF2, NRN1, NSA2, NSMCE3, NT5DC1, NUDCD3, NUDT12, NUFIP1, NUP107, NUP42, NUP93, NXT1, OCIAD1, ODC1, OFD1, OLFM1, ORC3, ORMDL1, OSBP, OSER1, PACC1, PAFAH1B2, PAGR1, PANX1, PAPOLA, PARD3, PARL, PARP2, PCF11, PCNA, PDE7A, PDE8A, PDRG1, PELO, PEX13, PFDN1, PFDN4, PGF, PHETA1, PHF1, PIAS2, PIAS4, PIK3C3, PIM2, PIP4K2C, PIP4P1, PJA1, PLAU, PLEK2, PLEKHB2, PLRG1, PNP, POLB, POLD3, POLE3, POLR1B, POLR1D, POLR1E, POLR1F, POLR2H, POLR3G, POMP, PPA2, PPHLN1, PPM1G, PPP2CA, PPP3CB, PPP3CC, PPP4R3A, PREB, PRKRA, PRORP, PRPS2, PRSS23, PSMA2, PSMG4, PTP4A2, PTPN12, PTPN2, PUDP, PUM3, PUS7, RAB23, RAB29, RAB2B, RAB34, RAB9A, RABGGTB, RAD18, RAD50, RAI14, RALBP1, RAN, RANBP6, RARA, RAVER2, RBM18, RBM22, RBM41, RFC4, RFTN1, RGL1, RGS10, RIOK1, RIPK1, RIT1, RNASEH2B, RND3, RNF113A, RNF139, RNF149, RNF166, RNF19B, RNF2, RNF220, RNF38, RPF1, RPL22L1, RPL36AL, RPP25, RPS27L, RPS6KB1, RRAGC, RRN3, RRP15, RRP36, RUFY2, RUNX3, RXYLT1, SAFB, SAP30, SARAF, SBDS, SCAMP2, SCCPDH, SCO1, SCOC, SDF2, SDHD, SEC22B, SEC23B, SEH1L, SEL1L, SELENOT, SENP2, SENP3, SENP5, SERPINB6, SERPINE1, SF3A3, SF3B6, SFSWAP, SFT2D1, SGTB, SHCBP1, SIRAL2, SLBP, SLC11A2, SLC1A1, SLC25A38, SLC30A1, SLC35A2, SLC35A5, SLC35C1, SLC36A4, SLC39A14, SLC48A1, SLC49A4, SLC61A1, SLC6A15, SLC71A1, SLC71A2, SLC9A6, SLC9B2, SLITRK5, SMAD3, SMG7, SMNDC1, SMO, SMYD2, SNN, SNRPB2, SNRPG, SNX11, SNX14, SNX25, SNX5, SPAG9, SRP19, SRPRA, SRRD, SRSF4, ST3GAL4, ST3GAL5, ST7L, STARD13, STARD3NL, STC2, STK17A, STK24, STX12, STX2, STX6, SUB1, SUFU, SUV39H1, SYNGR2, SYPL1, TADA2B, TAF3, TAF4, TAF7, TAX1BP1, TBCA, TBK1, TBP, TCEAL9, TESK1, TEX30, TGFBR1, TGFBR2, THAP12, TIMCC, TIMM8B, TIMM9, TK2, TLK2, TMED10, TMEM11, TMEM126B, TMEM127, TMEM138, TMEM177, TMEM33, TMEM50B, TMEM87A, TMEM9B, TMTC4, TNFRSF12A, TOM1L2, TOR1B, TOR3A, TOX4, TPRN, TPT1, TRA2A, TRAK2, TRAM1, TRIAP1, TRIM27, TRIM35, TRIM37, TRNAU1AP, TSLIG3A, TSPAN5, TTC19, TTC9, TXLNG, TXNDC15, TXNIP, TYW3, U2AF1, UAP1, UBALD2, UBAP1, UBB, UBC, UBE2B, UBE2E3, UBE2G1, UBE2L3, UBE2N, UBE2Q1, UBE2R2, UBQLN1, UBR1, UBXN4, UBXN8, UFM1, UFSP2, UHRF2, UMPS, UNC119B, UQCC4, URB2, URI1, USP15, USP3, USP46, USP6NL, UTP15, UTP4, VCF1, VDAC2, VDAC3, VEZF1, VIRMA, VKORC1L1, VPS37A, VPS45, WASHC2C, WBP1L, WDR37, WDR47, WDR82, WEE1, WTAP, XRN2, YIPF4, YIPF6, YME1L1, YRDC, YWHAH, ZBTB14, ZBTB2, ZBTB24, ZBTB4, ZBTB7B, ZCCHC8, ZCCHC9, ZDHHC18, ZEB2, ZFAND1, ZFTA, ZFTRAF1, ZFYVE21, ZFYVE26, ZMYM6, ZNF143, ZNF146, ZNF219, ZNF22, ZNF248, ZNF277, ZNF302, ZNF33A, ZNF33B, ZNF354A, ZNF41, ZNF544, ZNF576, ZNF7, ZNF761, ZNF839, ZNF84, ZNFX1, ZNRF1, ZNRF3, ZPR1, ZSCAN26

Column: 41467_2025_61725_MOESM12_ESM.xlsx-FigS4b-FigS4b_top_overlap
Genes (43): ATP1A1, AURKA, AURKB, CCDC34, CCNA2, CCNF, CDCA8, CDK1, CDK5RAP2, CKAP2, CPEB2, DBF4, E2F1, EPHA3, EZH2, FZD4, GRIK2, H2AZ1, HMMR, ID2, KDSR, LONRF1, MAD2L1, MZT1, NASP, NUF2, NUSAP1, PCDH7, PDXP, PLK1, PRR3, SACK1D, SETMAR, SGO2, SINHCAF, SLC35F2, SNX18, TMEM97, TOP2A, TPBG, TTK, VRK1, YPEL5

Column: 41467_2025_61725_MOESM12_ESM.xlsx-FigS4b-FigS4b_top_right
Genes (292): ABHD3, ACAT2, ADRA1D, AKR1C3, ALG8, ALX4, ANP32E, APCDD1, ARHGAP11A, ARL6IP1, ASPM, ATAD2, ATAD2B, ATAD5, BAHCC1, BCL7A, BIRC5, BLM, BRCA2, BUB1, BUB1B, C4orf46, CACHD1, CADPS2, CBX2, CCDC117, CCDC138, CCDC77, CCNB1, CCNB1IP1, CCNB2, CCND1, CCNG1, CCP110, CDC20, CDC23, CDC25A, CDC45, CDCA2, CDCA5, CENPE, CENPF, CENPH, CENPN, CENPU, CEP128, CEP152, CEP55, CEP85, CFL2, CHORDC1, CIP2A, CKS1B, CKS2, CLDN1, CLVS2, CMSS1, CNTRL, COL21A1, CTTNBP2, DAPK1, DBT, DCLRE1A, DCP2, DDIAS, DDX55, DEPDC1, DGKD, DIAPH3, DLGAP5, DNA2, DNAJC12, DPYSL5, DUT, EBF3, ECSIT, ECT2, EFNB1, ELMOD2, EPB41, ESCO2, ESPL1, ETS2, EXO1, EXOSC5, FAM217B, FANCD2, FANCI, FAS, FAT4, FCHSD2, FDX1, FIRRM, FKBP4, FLI1, FLRT2, FNBP1, G2E3, GAS2L3, GDF6, GINS1, GLG1, GPN3, GTSE1, H1-10, HJURP, HMCN1, HMGB1, HMGB3, HNRNPA3, HOMER1, HOOK1, HOXD13, HOXD9, HS6ST1, IKZF2, IL1RAP, IMMP1L, INCENP, IPO5, IRS2, JAK1, JAKMIP2, KCNE4, KDM3A, KIF11, KIF14, KIF18A, KIF18B, KIF20A, KIF20B, KIF22, KIF23, KIF2C, KIF4A, KIFC1, KLHL13, KNL1, KNSTRN, KNTC1, KPNA2, KRAS, LBH, LBR, LIN28B, LIN7C, LIN9, LMNB1, LRATD2, MACROH2A2, MBNL3, MBTD1, MCL1, MCM10, MCM2, MCM7, MCM8, MDFI, MED6, MELK, MEX3A, MIS18BP1, MKI67, MTFP1, MTX3, MYEF2, MYO10, NAA15, NAF1, NCAPD2, NCAPG, NCAPG2, NCAPH, NCKAP1L, NDC1, NDC80, NDST4, NDUFAF4, NEK2, NEMP1, NGRN, NME1, NPR3, NUDT11, NUDT15, NUP155, NUP54, ORC1, OSTM1, PALS1, PARPBP, PASK, PBK, PBX1, PCLAF, PDE1A, PDSS1, PFAS, PIMREG, PKP1, PLK4, PLS1, POLE2, POLQ, POU2F1, PRC1, PREX1, PRIM1, PRMT6, PRR11, PTTG1, QRSL1, R3HDM1, RAB11FIP1, RACGAP1, RAD51AP1, RAD54L, RBM11, RCOR1, RFC3, RFC5, RNF168, RRM2, RUBCNL, SAAL1, SALL2, SAPCD2, SASS6, SFXN4, SH3PXD2A, SHISA6, SHISAL1, SKA2, SKA3, SKP2, SLAIN1, SMARCC1, SMC2, SMC4, SORT1, SOX11, SOX6, SPAG5, SPAST, SPATA13, SRSF3, STAMBPL1, STEAP1, STEAP2, STMN1, STRBP, SUV39H2, SYNE2, TACC3, TBC1D5, TCF12, TCF3, TDG, TENT5A, TGIF2, TGS1, THEM6, TICRR, TMEM68, TMPO, TOX2, TPX2, TRHDE, TRIP13, TRMT9B, TROAP, TRPC4, TSPAN13, TTC13, TTC21B, TTF2, UBE2C, UBE2S, UBE2T, UHMK1, UTP20, VAX1, XRCC2, XRCC3, ZC3H13, ZCCHC3, ZIC2, ZNF106, ZNF280C, ZNF703, ZNF704, ZWINT

Column: 41467_2025_61725_MOESM12_ESM.xlsx-FigS4b-FigS4b_bottom_left
Genes (709): AAGAB, AATF, ABCB7, ABCF3, ABRAXAS2, ABT1, ACACA, ACBD3, ACIN1, ACTL6A, ACTR10, ACTR3, ADCK2, ADO, AFG3L2, AGFG2, AGGF1, AHDC1, AKAP1, ALAS1, ALG6, AMFR, ANAPC1, ANAPC13, ANKRD13D, ANP32A, ANP32B, APPL2, ARL13B, ARL8A, ARMC1, ARMCX5, ARPC1A, ARPC5, ARPC5L, ASF1A, ASF1B, ASH2L, ATF6, ATG12, ATG5, ATP1A1, ATP6V0A2, AUNIP, AURKA, AURKB, AZI2, B3GALT6, BAG1, BAG2, BCAS2, BCL9, BCORL1, BFAR, BIRC2, BLTP3B, BLZF1, BNIP3, BOD1, BPNT1, BRCC3, BRIX1, BTBD10, BTF3L4, BTN2A1, BZW2, C11orf58, C1QBP, C5orf15, C6orf62, CACYBP, CALM1, CALM2, CAPZA2, CARD8, CASP8, CBX4, CCDC25, CCDC34, CCDC59, CCDC88C, CCDC90B, CCNA2, CCNC, CCNF, CCNJL, CCNK, CD2BP2, CD58, CDC37L1, CDCA7, CDCA8, CDH11, CDK1, CDK13, CDK5RAP2, CDK7, CDR2, CDV3, CEP112, CEP20, CERK, CIRSR, CKAP2, CKAP4, CLDN12, CLDND1, CLP1, CNOT7, COA4, COG5, COMMD7, COMMD8, COPB1, COPS3, CPAP, CPEB2, CPSF3, CREB3L2, CRTC2, CSRNP2, CTDSPL, CTNNAL1, CTPS1, CWF19L2, CYB5D1, CYP4V2, DBF4, DCAF10, DCTN5, DDX1, DEGS1, DERL2, DESI2, DGCR8, DGKG, DHX32, DIABLO, DIAPH1, DIPK2A, DIS3L, DNAJB1, DNAJC18, DNAJC19, DNAJC2, DNAJC24, DNAJC8, DNM1L, DPH3, DPM1, DRAM2, DSE, DSEL, DUSP3, DYNC1I2, E2F1, E2F6, EBPL, EDC3, EIF4E, ELF4, ELOA, EMC7, EMC8, EPHA3, ERGIC2, ERO1A, ETAA1, ETF1, ETV5, ETV6, EVI5, EXOC5, EXOSC3, EXOSC8, EZH2, FADD, FAHD1, FAM219A, FAM3C, FASTKD2, FBXL5, FBXO33, FBXW11, FEN1, FEZ2, FJX1, FKBP14, FLCN, FOXN3, FUT4, FYCO1, FZD1, FZD4, FZD7, GALK2, GALNT1, GAR1, GCC1, GINS3, GLOD4, GLRB, GLRX3, GLUL, GMEB2, GMNN, GNAQ, GNL2, GNPAT, GNPDA2, GOLGA5, GOLPH3, GPBP1, GRIK2, GSE1, GSPT2, GTF2A2, GTF2E1, GTF2E2, GTF2IRD1, H2AZ1, HACE1, HAUS8, HBP1, HDAC4, HMGCS1, HMGXB3, HMMR, HNRNPAB, HNRNPD, HNRNPDL, HNRNPH3, HNRNPR, HOXC6, HOXD8, HSDL1, HSPA8, HSPA9, HYAL2, HYCC2, ICE2, ID2, ID3, IDH3A, IFIT5, IFNGR2, IFT38, IKBIP, ILRUN, INAFM2, INPP5B, INTS10, ISCA1, ISCU, ITGB1BP1, JADE1, JADE2, JMJD6, JOSD1, JPT1, JUND, KBTBD11, KBTBD4, KCTD2, KCTD3, KCTD9, KDSR, KIF13A, KLF11, KLHL12, KLHL18, KLHL29, KMT2E, KRCC1, L3HYPDH, LCMT1, LEO1, LFNG, LGALS8, LHFPL6, LIMCH1, LMBRD1, LONP2, LONRF1, LRCH1, LRPPRC, LRRC8B, LRRC8D, LTV1, MAD1L1, MAD2L1, MAD2L1BP, MAGEF1, MAGOH, MAGOHB, MAN2A1, MANF, MAP3K3, MAP3K4, MAP3K7, MARCHF5, MBIP, MCAM, MCM6, MCTS1, MED17, MED19, MESD, METAP2, METTL15, MFAP3, MGAT1, MGAT2, MICU1, MIER1, MIX23, MKKS, MKRN2, MLEC, MLH1, MLLT11, MOB1A, MPHOSPH10, MPHOSPH6, MPHOSPH9, MRFAP1L1, MRGBP, MRPL10, MRPL13, MRPL18, MRPL33, MRPL34, MRPL40, MRPL50, MRPL51, MRPS22, MRPS23, MSH2, MTAP, MTDH, MTERF3, MTFR1, MTREX, MTX2, MUL1, MUS81, MYEOV, MYL12A, MZT1, NAA20, NAP1L4, NASP, NDUFAF2, NDUFC1, NDUFV2, NECTIN3, NFS1, NFU1, NFYA, NKIRAS1, NOB1, NOP16, NOP58, NPM1, NR1D2, NRBF2, NRN1, NSA2, NSMCE3, NT5DC1, NUDCD3, NUDT12, NUF2, NUFIP1, NUP107, NUP42, NUP93, NUSAP1, NXT1, OCIAD1, ODC1, OFD1, OLFM1, ORC3, ORMDL1, OSBP, OSER1, PACC1, PAFAH1B2, PAGR1, PANX1, PAPOLA, PARD3, PARL, PARP2, PCDH7, PCF11, PCNA, PDE7A, PDE8A, PDRG1, PDXP, PELO, PEX13, PFDN1, PFDN4, PGF, PHETA1, PHF1, PIAS2, PIAS4, PIK3C3, PIM2, PIP4K2C, PIP4P1, PJA1, PLEKHB2, PLK1, PLRG1, PNP, POLB, POLD3, POLE3, POLR1B, POLR1D, POLR1E, POLR1F, POLR2H, POLR3G, POMP, PPA2, PPHLN1, PPM1G, PPP2CA, PPP3CB, PPP3CC, PPP4R3A, PREB, PRKRA, PRORP, PRPS2, PRR3, PSMA2, PSMG4, PTP4A2, PTPN12, PTPN2, PUDP, PUM3, PUS7, RAB23, RAB29, RAB2B, RAB34, RAB9A, RABGGTB, RAD18, RAD50, RALBP1, RAN, RANBP6, RARA, RAVER2, RBM18, RBM22, RBM41, RFC4, RGL1, RIOK1, RIPK1, RIT1, RNASEH2B, RNF113A, RNF139, RNF149, RNF166, RNF19B, RNF2, RNF220, RNF38, RPF1, RPL22L1, RPL36AL, RPP25, RPS27L, RPS6KB1, RRAGC, RRN3, RRP15, RRP36, RUFY2, RUNX3, RXYLT1, SACK1D, SAFB, SAP30, SARAF, SBDS, SCAMP2, SCCPDH, SCO1, SCOC, SDF2, SDHD, SEC22B, SEC23B, SEH1L, SEL1L, SELENOT, SENP2, SENP3, SENP5, SETMAR, SF3A3, SF3B6, SFSWAP, SFT2D1, SGO2, SGTB, SHCBP1, SINHCAF, SIRAL2, SLBP, SLC11A2, SLC25A38, SLC30A1, SLC35A2, SLC35A5, SLC35F2, SLC36A4, SLC39A14, SLC48A1, SLC49A4, SLC61A1, SLC6A15, SLC71A1, SLC71A2, SLC9A6, SLC9B2, SLITRK5, SMG7, SMNDC1, SMO, SMYD2, SNN, SNRPB2, SNRPG, SNX11, SNX14, SNX18, SNX25, SNX5, SPAG9, SRP19, SRPRA, SRRD, SRSF4, ST3GAL4, ST3GAL5, ST7L, STARD3NL, STK24, STX12, STX2, STX6, SUB1, SUFU, SUV39H1, SYNGR2, SYPL1, TADA2B, TAF3, TAF4, TAF7, TAX1BP1, TBCA, TBK1, TBP, TESK1, TEX30, TGFBR1, THAP12, TIMCC, TIMM8B, TIMM9, TK2, TLK2, TMED10, TMEM11, TMEM126B, TMEM127, TMEM138, TMEM177, TMEM33, TMEM50B, TMEM87A, TMEM97, TMEM9B, TMTC4, TNFRSF12A, TOP2A, TOR1B, TOR3A, TOX4, TPBG, TPRN, TPT1, TRA2A, TRAK2, TRAM1, TRIAP1, TRIM27, TRIM35, TRIM37, TRNAU1AP, TSLIG3A, TTC19, TTC9, TTK, TXLNG, TYW3, U2AF1, UAP1, UBALD2, UBAP1, UBB, UBC, UBE2B, UBE2E3, UBE2G1, UBE2L3, UBE2N, UBE2Q1, UBE2R2, UBQLN1, UBR1, UBXN4, UBXN8, UFM1, UFSP2, UHRF2, UMPS, UNC119B, UQCC4, URB2, URI1, USP15, USP3, USP46, USP6NL, UTP15, UTP4, VCF1, VDAC2, VDAC3, VEZF1, VIRMA, VKORC1L1, VPS37A, VPS45, VRK1, WASHC2C, WBP1L, WDR47, WDR82, WEE1, WTAP, XRN2, YIPF4, YIPF6, YME1L1, YPEL5, YRDC, YWHAH, ZBTB14, ZBTB2, ZBTB24, ZBTB7B, ZCCHC8, ZCCHC9, ZDHHC18, ZEB2, ZFAND1, ZFTA, ZFTRAF1, ZFYVE21, ZFYVE26, ZMYM6, ZNF143, ZNF146, ZNF219, ZNF22, ZNF248, ZNF277, ZNF302, ZNF33A, ZNF33B, ZNF354A, ZNF41, ZNF544, ZNF576, ZNF7, ZNF761, ZNF839, ZNF84, ZNRF1, ZNRF3, ZPR1, ZSCAN26
